Paper: PMC12904430
Source: Rummagene, which extracts columns of genes from supplementary tables. Genes are given as human symbols even where the study used another organism, and not in the table's order.

Column: pone.0343240.s004.csv--adhesion_associated_DEGs
Genes (209): ABI3BP, ADAM15, ADAM19, ADAM22, ADAMTS12, ADGRG1, ANGPT1, ANK3, ANTXR1, ANXA1, ARG2, ARHGAP6, ASS1, BCAM, BCL2L11, BMP6, C1QBP, C1QTNF1, CAMSAP3, CARD11, CARMIL1, CASP3, CBLB, CCDC80, CCDC88B, CCL2, CCN2, CCN3, CD1D, CD36, CD44, CD47, CD9, CDH1, CDK6, CEBPB, CHRD, COL13A1, COL1A1, CORO2B, CSF1, CYTH3, DAB2, DLG1, DNAJA3, DPP4, DTX1, EBI3, ECM2, EDIL3, EFNA1, EFNB1, EFNB2, EFNB3, EGR3, EMP2, EPB41L4B, EPB41L5, EPHB1, EPHB2, ERBB3, F11R, FER, FLCN, FOXA1, FOXA2, FRMD5, FUT4, FXYD5, FZD7, GAS6, GATA3, GLI2, GREM1, GTPBP4, HES1, HFE, HLA-DMB, HOXD3, HPSE, HSPD1, ICAM1, IFT74, IGF2, IL18, IL1A, IL1B, IL4I1, IL4R, IL6ST, ITGA11, ITGA2B, ITGA3, ITGA5, ITGB2, ITGB3, ITGB6, ITPKB, JAG1, JAK3, KIF26B, KIFAP3, KITLG, KLF4, KLHL25, LAMA1, LAMB1, LAMC1, LAPTM5, LCK, LDB1, LGALS3, LIF, LIMCH1, LIMS1, LIMS2, LPXN, LYN, MAGI1, MALT1, MDK, MELTF, MERTK, MMP2, MUC1, MYO10, NFKBIZ, NID1, NPNT, NRARP, NTN4, PARVA, PDPN, PELI1, PHF10, PIK3CB, PIK3CG, PKD1, PKP2, PLAU, PLPP3, PLXNA2, PLXNB1, PLXNB3, PLXND1, PPARA, PPP3CA, PREX1, PRKCZ, PRKX, PTAFR, PTEN, PTK2, PTPRJ, PTPRU, PXN, RASGRP1, RELL2, RGCC, RIPK2, RRAS, SAA1, SELP, SEMA6A, SERPINE1, SERPINE2, SFRP1, SHH, SIPA1, SKAP1, SMAD3, SOCS1, SOX13, SOX2, SOX4, SPOCK1, SPOCK2, SPRY4, ST3GAL4, ST6GAL1, STON1, STX4, SWAP70, TACSTD2, TESC, TESK1, TFRC, TGFB2, TGFBR2, TGM2, THBS1, THSD1, TMEM8B, TNC, TNFRSF14, TNFRSF21, TPM1, TWSG1, TYRO3, UBASH3B, UNC13D, UTRN, VAV3, VCAM1, VNN1, VWF, WNT5A, ZC3H12A, ZNF703

Column: pone.0343240.s005.csv--name; pone.0343240.s005.csv--shared_name
Genes (145): ADAM15, ADGRG1, ANGPT1, ANK3, ANTXR1, ANXA1, ARG2, ASS1, BCL2L11, BMP6, C1QBP, CARD11, CASP3, CBLB, CCL2, CCN2, CCN3, CD1D, CD36, CD44, CD47, CD9, CDH1, CDK6, CEBPB, CHRD, COL1A1, CORO2B, CSF1, CYTH3, DAB2, DLG1, DNAJA3, DPP4, DTX1, EBI3, EFNA1, EFNB1, EFNB2, EFNB3, EPB41L4B, EPHB1, EPHB2, ERBB3, F11R, FOXA1, FOXA2, FUT4, FZD7, GAS6, GATA3, GLI2, GREM1, HES1, HFE, HSPD1, ICAM1, IGF2, IL18, IL1A, IL1B, IL4I1, IL4R, IL6ST, ITGA11, ITGA2B, ITGA3, ITGA5, ITGB2, ITGB3, ITGB6, JAG1, JAK3, KIF26B, KIFAP3, KITLG, KLF4, LAMA1, LAMB1, LAMC1, LAPTM5, LCK, LDB1, LGALS3, LIF, LIMS1, LIMS2, LYN, MAGI1, MALT1, MELTF, MERTK, MMP2, MUC1, NFKBIZ, NID1, NRARP, PARVA, PIK3CB, PIK3CG, PKD1, PLAU, PLXNA2, PLXNB1, PLXNB3, PLXND1, PPARA, PREX1, PRKCZ, PTEN, PTK2, PTPRJ, PXN, RASGRP1, RIPK2, RRAS, SAA1, SELP, SEMA6A, SERPINE1, SERPINE2, SFRP1, SHH, SKAP1, SMAD3, SOCS1, SOX2, SOX4, SPRY4, ST3GAL4, TESK1, TFRC, TGFB2, TGFBR2, TGM2, THBS1, TNC, TWSG1, TYRO3, VAV3, VCAM1, VNN1, VWF, WNT5A, ZC3H12A
